Source: Rummagene, which extracts columns of genes from supplementary tables. Genes are given as human symbols even where the study used another organism, and not in the table's order.

Genes (9): GEMIN7 GEMIN4 GEMIN2 GEMIN5 DDX20 GEMIN8 GEMIN6 SMN1 STRAP
Column: NRR-19-2377.nxml-Table_1-Human

Paper: PMC11090446
